Paper: PMC12163321
Gene lists read by software from the paper's tables and supplementary files (Rummagene). Names were converted to human gene symbols, whatever the organism studied; row order is not kept.

Column: DataSheet1.docx-2-Gene; DataSheet1.docx-3-Gene; DataSheet1.docx-4-Gene; DataSheet1.docx-5-Gene; DataSheet1.docx-6-Gene; and 3 more
Genes (10): APC, ARID1A, BRAF, FBXW7, KRAS, PIK3CA, SMAD4, SOX9, TCF7L2, TP53
